Paper: PMC9712603
Gene lists read by software from the paper's tables and supplementary files (Rummagene). Names were converted to human gene symbols, whatever the organism studied; row order is not kept.

Column: 41597_2022_Article_1837.nxml--Gene; 41597_2022_Article_1837.pdf-3-Unnamed_0
Caption: into high respondents with a higher fold change of COL10A1 (female donor # 2: 6.8**4**)  Select panel of OA-related genes from RNA-sequencingFemale High RespondentBMP8ACD36COL10A1COL9A3FGF1IBSPIHHMMP10PHOSPHO1S100A1SPP1
Genes (11): BMP8A, CD36, COL10A1, COL9A3, FGF1, IBSP, IHH, MMP10, PHOSPHO1, S100A1, SPP1

Column: 41597_2022_Article_1837.pdf-0-Unnamed_0
Genes (7): ACAN, B2M, COL10A1, COL1A2, COL2A1, SOX9, YWHAZ

Column: 41597_2022_1837_MOESM1_ESM.pdf-0-Gene_symbol
Caption: Table 3. The RNA Integrity Number (RIN) of all sequenced samples were close to **1**  Supplementary Material
Genes (59): ADAMTS3, ADAMTSL2, ADIRF, AKAP12, AKR1C1, AKR1C3, ALDOC, ALPK3, ANK2, APOL6, AQP1, ATF3, BCL2, BEST1, BIRC3, BMP8A, BNIP3, C8orf44-SGK3, CA9, CACNA1D, CACNA1H, CACNA1I, CADM1, CADPS, CADPS2, CD36, CELSR3, CHRFAM7A, CHST6, CILP2, CKB, CNN1, CNTN1, COL10A1, COL2A1, COL9A3, COXFA4L3, CPT1A, CRABP2, CRTAC1, CRYGS, CSRP2, CTSH, CTSS, CXCL13, CYP26A1, CYP4V2, DDIT4L, DIRAS2, DLX5, DRD4, DSG3, DTX3L, DUSP10, EDNRA, EGR2, EPGN, ERAP2, EVI2A

Column: 41597_2022_1837_MOESM1_ESM.pdf-1-EVI2B
Caption: Table 3. The RNA Integrity Number (RIN) of all sequenced samples were close to **1**  Supplementary Material
Genes (55): COXFA4L2, FAM156A, FAM81A, FBN2, FFAR4, FGF1, FILIP1, FOXA2, FRMD7, FRRS1, FRY, FTH1, GOLGA8T, GPNMB, GPR171, HCFC1R1, HHIPL2, HMOX1, HRCT1, HSPB7, IBSP, IGF2, IGFL3, IHH, ISM1, JAK2, JMJD7-PLA2G4B, JPH1, KITLG, KLRD1, KRT75, LOC112694756, LOXL2, MAP3K5, MBNL3, MFAP5, MIF, MLPH, MME, MMP10, MYCL, NCAM1, NCR3LG1, NEDD9, NOS2, NPTX2, NQO1, NRG1, NXPH3, ODAPH, OPCML, OTULINL, PALM, PAPPA2, PBK

Column: 41597_2022_1837_MOESM1_ESM.pdf-2-PDE7B
Caption: Table 3. The RNA Integrity Number (RIN) of all sequenced samples were close to **1**  Supplementary Material
Genes (57): PGK1, PHLDA1, PHOSPHO1, PKNOX2, PLIN2, PMAIP1, PODN, PPEF1, PRSS53, RAB11FIP4, RAC3, RAD54B, RASGEF1A, RASSF7, REEP2, RIPOR2, RSPO2, RYR2, S100A1, S100A13, S1PR1, S1PR3, SCARF2, SCD5, SCIN, SCN2A, SCN3B, SCT, SEMA6A, SFRP2, SHANK2, SLC13A5, SLC20A1, SLC44A2, SNX15, SOD2, SPINT2, SPP1, STAC, STON2, SUSD4, TFR2, TFRC, TGM2, THBS4, TMEM150C, TMEM200A, TMEM200C, TNFAIP6, TNNT3, TPI1, TRIL, TRIM47, TRIM9, UBE2QL1, VSNL1, ZNF385B

Column: 41597_2022_1837_MOESM1_ESM.pdf-3-Gene_symbol
Caption: Table 3. The RNA Integrity Number (RIN) of all sequenced samples were close to **1**  Supplementary Material
Genes (59): ABCD2, ABCG1, ACAT2, ADAMTS3, ADSS1, AJM1, AKR1C1, ALPK3, APLN, APOE, APOL6, ARHGEF19, ATF3, B4GALNT4, BCKDHA, BEST1, BMP2, BRSK1, CACNA1I, CAPG, CASP1, CBR3, CCN3, CDK15, CDKN2A, CHST6, CILP2, CLEC18A, CMKLR1, COL13A1, COMMD3-BMI1, CPNE7, CPZ, CRABP2, CRIP1, CSRP2, CST7, CTAGE4, CTSH, CX3CL1, CYP26A1, CYP4V2, CYP51A1, DDIT4L, DEPP1, DHRS4L2, DLG4, DLX5, DLX6, DMD, EGLN3, EGR2, ENO2, EPGN, EPOR, ERMN, ETV5, EXOSC6, F2R

Column: 41597_2022_1837_MOESM1_ESM.pdf-4-F3
Caption: Table 3. The RNA Integrity Number (RIN) of all sequenced samples were close to **1**  Supplementary Material
Genes (53): CMKLR2, FABP3, FABP4, FDFT1, FGF11, FGFR2, FRMPD3, FTH1, GABBR1, GCK, GCLM, GFRA2, GJA5, GOLGA8A, GOLGA8O, GSDMB, HACD1, HMGA2, HMGCS1, HMOX1, HSD11B2, HSD17B7, HSF4, HSPA2, ICAM5, IDH1, IFI6, IFIT1, IFIT2, IFIT3, IGFN1, INHBB, JPH2, KCNAB1, KCTD11, KHDRBS3, KRT14, LDLR, LFNG, LOC112694756, LRP8, MAPK13, MLPH, MMP3, MOB3B, MSMO1, MYLIP, NAGPA, NALF1, NEDD9, NEFL, NEXN, NKD1

Column: 41597_2022_1837_MOESM1_ESM.pdf-5-NQO1
Caption: Table 3. The RNA Integrity Number (RIN) of all sequenced samples were close to **1**  Supplementary Material
Genes (46): MNMIP1, NUDT4B, OBSCN, PCDH1, PHLDA2, PIM1, PLCL1, PMAIP1, PPFIA4, PRKAA2, PRSS53, PRXL2A, PTGS1, RAP1GAP2, RAPGEF4, RASD2, RASGEF1A, RDH10, RSPO2, SAMHD1, SELENOP, SERPINI1, SLC20A1, SLC22A17, SLC24A2, SLC2A12, SLC2A3, SLC2A5, SLC31A2, SMAGP, SP110, SQSTM1, STAC, SYNPO, TFRC, THBS3, TMEM154, TNFRSF9, TPPP3, TRIM47, UQCC5, VEGFA, WSB1, WWC1, ZDHHC23, ZNF395

Column: 41597_2022_1837_MOESM1_ESM.pdf-6-Gene_symbol
Caption: Table 3. The RNA Integrity Number (RIN) of all sequenced samples were close to **1**  Supplementary Material
Genes (54): ACAT2, ACSM3, ADAMTS7, ADGRL4, ADM, ADRA2A, ADSS1, AK4, ALDOC, ALPK3, ANGPTL6, ANKRD29, APLN, ARRDC4, BCL6B, BEST1, BEST4, BNIP3, C3, C3AR1, CA9, CACNA1I, CAPG, CCDC80, CCN1, CHI3L2, CHRNA9, CILP2, CLEC3B, CLU, COBL, CPNE7, CPT1A, CRABP2, CRIP1, CSF1, CYP26B1, DDIT4L, DEPP1, DHCR7, DHRS13, DHRS3, DRD4, DUSP6, EGLN3, EGR2, ELOVL3, EPB41L4A, EPGN, ETV1, EYA4, FBLN7, FNDC10, NALF1

Column: 41597_2022_1837_MOESM1_ESM.pdf-7-FRMPD3
Caption: Table 3. The RNA Integrity Number (RIN) of all sequenced samples were close to **1**  Supplementary Material
Genes (52): CMKLR2, COXFA4L2, FTH1, GCLM, GDF15, GDF5, GET1-SH3BGR, GMPR, GPR146, GPR183, GPR68, HILPDA, HK2, HMGA2, HRCT1, HSD11B2, HSD17B7, HSPA2, HTR7, IGF2, IGFL3, IGFN1, INHBB, IRX3, ISLR2, ITGA3, ITPR3, ITPRIP, JAM2, JPH2, JPH3, KCNAB1, KCNC4, KCNH1, KLHL4, KLRD1, LDLR, LEFTY2, LOC112694756, MAPK13, MCOLN3, MFAP5, MICB, MLPH, MMP15, MMP23B, MMP3, MYLIP, NCR3LG1, NEXMIF, NFASC, NOL3

Column: 41597_2022_1837_MOESM1_ESM.pdf-8-NPL
Caption: Table 3. The RNA Integrity Number (RIN) of all sequenced samples were close to **1**  Supplementary Material
Genes (61): NPR3, NPTX1, NQO1, NR2F1, NRN1, NTM, NTNG2, NXPH4, NYAP1, OLFML2A, PAK3, PCDH1, PDK1, PER2, PFKFB3, PGAM2, PHLDA2, PIANP, PIK3AP1, PLAT, PMAIP1, PPFIA4, PRELID2, PRELP, PTCHD4, PTGS1, RAB20, RASD2, RASEF, RASL10B, RASSF4, RGL3, RHOH, RIPOR2, RNF125, RSPO2, SBSPON, SCN2A, SCT, SDSL, SEMA3B, SERINC2, SERPINA5, SGCA, SLC20A1, SLC22A3, SLC24A2, SLC2A1, SLC2A5, SLC2A6, SLC31A2, SLC4A11, SLC5A12, SLC8A1, SMOC2, SPAG4, SPHK1, SRPK3, ST6GALNAC3, STAC, SYNPO

Column: 41597_2022_1837_MOESM1_ESM.pdf-9-SYT12
Caption: Table 3. The RNA Integrity Number (RIN) of all sequenced samples were close to **1**  Supplementary Material
Genes (19): TCAF2, TESK2, TET1, TFRC, THSD1, TRIM29, TRIM47, TUBB2B, TXNIP, VAV3, VSIR, VWA1, WHRN, WNT9A, WWC1, ZDHHC2, ZDHHC23, ZNF185, ZNF395

Column: 41597_2022_1837_MOESM1_ESM.pdf-10-Gene_symbol
Caption: Table 3. The RNA Integrity Number (RIN) of all sequenced samples were close to **1**  Supplementary Material
Genes (32): ADAMTS3, AKR1C1, ALPK3, APOL6, ATF3, BEST1, CACNA1I, CHST6, CILP2, CRABP2, CSRP2, CTSH, CYP26A1, CYP4V2, DDIT4L, DLX5, EGR2, EPGN, FTH1, HMOX1, LOC112694756, MLPH, NEDD9, NQO1, PMAIP1, PRSS53, RASGEF1A, RSPO2, SLC20A1, STAC, TFRC, TRIM47

Column: 41597_2022_1837_MOESM1_ESM.pdf-11-Gene_symbol
Caption: Table 3. The RNA Integrity Number (RIN) of all sequenced samples were close to **1**  Supplementary Material
Genes (33): ALDOC, ALPK3, BEST1, BNIP3, CA9, CACNA1I, CILP2, COXFA4L2, CPT1A, CRABP2, DDIT4L, DRD4, EGR2, EPGN, FTH1, HRCT1, IGF2, IGFL3, KLRD1, LOC112694756, MFAP5, MLPH, NCR3LG1, NQO1, PMAIP1, RIPOR2, RSPO2, SCN2A, SCT, SLC20A1, STAC, TFRC, TRIM47

Column: 41597_2022_1837_MOESM1_ESM.pdf-12-Gene_symbol
Caption: Table 3. The RNA Integrity Number (RIN) of all sequenced samples were close to **1**  Supplementary Material
Genes (54): ACAT2, ADSS1, ALPK3, APLN, BEST1, CACNA1I, CAPG, CILP2, CMKLR2, CPNE7, CRABP2, CRIP1, DDIT4L, DEPP1, EGLN3, EGR2, EPGN, FRMPD3, FTH1, GCLM, HMGA2, HSD11B2, HSD17B7, HSPA2, IGFN1, INHBB, JPH2, KCNAB1, LDLR, LOC112694756, MAPK13, MLPH, MMP3, MYLIP, NALF1, NQO1, PCDH1, PHLDA2, PMAIP1, PPFIA4, PTGS1, RASD2, RSPO2, SLC20A1, SLC24A2, SLC2A5, SLC31A2, STAC, SYNPO, TFRC, TRIM47, WWC1, ZDHHC23, ZNF395

Column: 41597_2022_1837_MOESM1_ESM.pdf-13-Gene_symbol
Caption: Table 3. The RNA Integrity Number (RIN) of all sequenced samples were close to **1**  Supplementary Material
Genes (18): ALPK3, BEST1, CACNA1I, CILP2, CRABP2, DDIT4L, EGR2, EPGN, FTH1, LOC112694756, MLPH, NQO1, PMAIP1, RSPO2, SLC20A1, STAC, TFRC, TRIM47
